Paper: PMC6593979
Source: Rummagene, which extracts columns of genes from supplementary tables. Genes are given as human symbols even where the study used another organism, and not in the table's order.

Column: CMI-21-na-s001.xlsx-summary-Name
Caption: in the 55‐kDa signal among which, the tumour protein p53 (protein ID gi_112489878; Table **S1**)  Table S1.Supporting information  Click here for additional data file
Genes (136): ACTB ACTBL2 ACTG1 AIFM1 ATP1A1 ATP2A2 ATP5F1A ATP5F1B ATP5MF BAG2 CAD CANX CAPZA1 CCT2 CCT3 CCT4 CCT6A CCT7 CCT8 CDK1 CLTC DDOST DDX17 DHX15 DNAJA1 DSP DYNC1H1 EEF1A1 EEF1G EEF2 EIF3A EIF3B EIF3D ENO1 ERLIN1 GANAB GAPDH GCN1 HACD3 HNRNPA2B1 HNRNPH1 HNRNPK HNRNPM HNRNPU HRNR HSP90AA1 HSP90AB1 HSP90B1 HSPA1A HSPA5 HSPA8 HSPA9 HSPD1 IARS1 ILF2 IMMT IRS4 JUP KARS1 KIF11 KPNA2 KRT1 KRT10 KRT14 KRT16 KRT18 KRT2 KRT5 KRT6B KRT6C KRT8 KRT9 LMNB1 MATR3 MTCH1 MTCH2 MYH9 NONO NUP210 NUP93 PCBP2 PDIA3 PDIA4 PDIA6 PFKFB2 PHGDH PKM PKP1 PPM1B PPP2R1A PRDX1 PRKDC PSMC1 PSMD2 PTBP1 RACK1 RANBP2 RARS1 RBBP4 RPL23 RPL4 RPL7A RPLP0 RPN1 RPS16 RPS20 RPS27 RPS3 RPS5 RPSA RUVBL2 SEC61A1 SFPQ SFXN1 SLC16A1 SLC25A11 SLC25A13 SLC25A3 SLC25A6 SMC1A SPINDOC STK38 TAF4 TCP1 TMPO TP53 TRIM28 TUBA1B TUBA1C TUBB4A TUBB4B TUFM VIM WDR77 XPO1 YWHAE
